Paper: PMC11524958
Gene lists read by software from the paper's tables and supplementary files (Rummagene). Names were converted to human gene symbols, whatever the organism studied; row order is not kept.

Column: mmc2.xlsx-SD02-entrezgenesymbol
Genes (171): A2M, ADAMTS13, ADGRE2, ADIPOQ, AGER, ALCAM, ANGPT2, APCS, APOA1, APOE, ASAH2, B2M, BCAM, BCAN, BMPR1A, BOC, C3, C7, CA6, CADM1, CASP10, CAT, CCDC80, CCL18, CCL25, CCL28, CCL3, CCN4, CD109, CDH5, CFB, CFD, CFH, CFI, CHL1, CHRDL1, CHST15, CNTFR, CNTN1, CNTN2, CNTN4, CNTN5, CRK, CRP, CST2, CST3, CST5, CST6, CTSV, CXCL12, DCTPP1, DKK3, DPT, EGFR, EIF5, ENG, EPHA10, EPHA5, ERBB3, ERP29, ESD, ESM1, F2, F9, FAP, FCER2, FN1, FSTL3, GDF2, GFRA1, GHR, GPC3, HNRNPA2B1, HSP90AA1, HSPA1A, IBSP, ICAM5, IDS, IGF1, IGF1R, IGFBP1, IGFBP2, IGFBP3, IGFBP4, IL16, IL17RB, IL17RD, IL19, IL1R1, IL1RAP, IL20RA, IL27RA, IL5, IL6ST, INHBA, INS, JAG1, KIT, KLK11, L1CAM, LBP, LEP, LEPR, LGALS3BP, LGALS4, LPO, LRIG3, LRP8, LSAMP, MET, MIA, MMP2, MRC1, NAAA, NCAM1, NOTCH1, NOTCH3, NPPB, NRCAM, NRP1, NRXN3, NTRK2, NTRK3, OMD, PGAM1, PLA2G2A, PLA2G7, PLAT, PLAU, PLG, POSTN, PPIE, PRKACA, PROC, PRSS1, PRSS22, PTN, RARRES2, RET, RGMB, ROBO2, ROR1, RTN4R, SEMA3E, SERPINA4, SERPINC1, SERPIND1, SERPINE1, SERPING1, SHBG, SHH, SLITRK5, SLPI, SMPDL3A, SOD2, SPARCL1, SPINT1, TGFB3, TGFBI, THBS2, THBS4, TIMP2, TNFAIP6, TNFRSF1A, TNFRSF1B, TXNDC12, UNC5D, VEGFA, WFIKKN2, XPNPEP1, YES1

Column: mmc2.xlsx-SD03-Assay
Genes (177): ADAM23, ADIPOQ, AGER, AMIGO2, AMY2A, AMY2B, ANGPTL1, APEX1, APLP1, APOD, APOE, APOM, ART3, ATOX1, ATP1B2, ATP5IF1, ATP5PO, BCAN, BGN, BOC, BPIFA2, BRK1, BTC, C1QL2, C1orf56, C3, CA11, CA4, CCN4, CD14, CD2, CD248, CDH5, CDK5RAP3, CETN2, CFI, CHGA, CHGB, CHL1, CHRDL1, CILP, CNTN1, CNTN4, COL1A1, COLEC12, CRTAC1, CRYZL1, CSRP3, CST6, CSTB, CXCL12, DBI, DCC, DCUN1D1, DDX1, DKK3, DNER, DPEP2, DPY30, DSG2, EDIL3, EGFR, EIF5, ENPP5, EPHA4, EPHB6, ERP29, ERP44, ESM1, F9, FABP3, FABP4, FGF9, FKBP1B, GABARAP, GABARAPL1, GDF2, GGT5, GH2, GHR, GHRL, GPD1, GSN, HBQ1, HNRNPK, HRAS, HS6ST2, HSPA1A, HSPA2, HYAL1, ICAM5, IDS, IGDCC4, IGFBP1, IGFBP2, IGFBP4, IGLON5, IGSF8, IL17RB, IL1R1, IL1RAP, IL1RN, INHBC, ISLR2, IZUMO1, KITLG, KLK14, LECT2, LEP, LGALS3BP, LGALS4, MAG, MATN3, MCTS1, MET, MPI, MXRA8, MYL4, NCAM1, NCAM2, NCAN, NECAP2, NLGN1, NOTCH1, NOTCH2, NOTCH3, NPTN, NPTXR, NRP1, NRP2, NRXN3, NTRK3, NUDC, OMG, OXT, PDLIM5, PEAR1, PLA2G7, PLAU, POSTN, PSIP1, PTGR1, PTPRS, RARRES2, REG3A, RGMB, RIDA, ROBO2, ROR1, SCG3, SCGB3A1, SERPINA11, SERPINC1, SERPIND1, SERPINE1, SERPINF1, SERPING1, SEZ6L, SHBG, SLITRK1, SMAD5, SMPDL3A, SOD3, SPARCL1, SPINT1, ST3GAL1, TALDO1, TCN1, TIMP2, TINAGL1, TMEM132A, TNXB, TPT1, UNC5D, UROD, VAV3, WFIKKN2

Column: mmc2.xlsx-SD03-EntrezGeneSymbol
Genes (71): A2M, ADIPOQ, AGER, APOE, BCAN, BOC, C3, CADM1, CCN4, CDH5, CFI, CHL1, CHRDL1, CNTFR, CNTN1, CNTN4, CRK, CRP, CXCL12, DKK3, EGFR, EIF5, ERP29, ESM1, F9, GDF2, GHR, GPC3, HNRNPA2B1, HSP90AA1, ICAM5, IDS, IGFBP1, IGFBP2, IGFBP4, IL1R1, IL1RAP, JAG1, LEP, LGALS3BP, LGALS4, LSAMP, MET, MMP2, NCAM1, NOTCH1, NOTCH3, NRP1, NRXN3, NTRK3, PLA2G7, PLAU, POSTN, PRKACA, RARRES2, RGMB, ROR1, S100A9, SERPINC1, SERPIND1, SERPINE1, SERPING1, SHBG, SLITRK5, SPARCL1, SPINT1, TIMP2, TNFAIP6, UNC5D, WFIKKN2, XPNPEP1

Column: mmc2.xlsx-SD04-protein
Genes (24): AMIGO2, APLP1, BCAN, CHGA, CHGB, DKK3, F9, FABP4, HSPA1A, IGFBP2, IGFBP4, INHBC, LGALS3BP, LGALS4, MPI, NCAN, NPTXR, OMG, PLA2G7, PTGR1, SERPIND1, SERPINE1, SERPINF1, TALDO1

Column: mmc2.xlsx-SD06-gene; mmc2.xlsx-SD06-Ensembl_ID
Genes (60): ADAM23, AMY2B, ANGPTL1, APEX1, APOD, ATOX1, BOC, C3, CA4, CCN4, CFI, CHL1, CHRDL1, COLEC12, DCC, DKK3, DNER, DPY30, EDIL3, EGFR, FABP3, FABP4, GGT5, GHR, GSN, HSPA2, HYAL1, IDS, IGFBP2, IGFBP4, IL1R1, IL1RAP, KITLG, LGALS3BP, LSAMP, MMP2, NCAM1, NCAM2, NOTCH1, NOTCH3, NRP1, NRP2, NRXN3, NUDC, POSTN, PSIP1, PTGR1, RGMB, ROBO2, ROR1, SERPINE1, SERPINF1, SERPING1, SMPDL3A, SPARCL1, ST3GAL1, TALDO1, TINAGL1, TNXB, UNC5D
